Paper: PMC13746675
Gene lists read by software from the paper's tables and supplementary files (Rummagene). Names were converted to human gene symbols, whatever the organism studied; row order is not kept.

Column: v1.xml-Table_1-Gene
Genes (5): COL2A1, ACAN, COL1A1, GAPDH, VCAN
